Gene lists read by software from the paper's tables and supplementary files (Rummagene). Names were converted to human gene symbols, whatever the organism studied; row order is not kept.

Genes (46): ARG1, ARG2, CCL13, CCL17, CCL18, CCL20, CCL22, CCL24, CCL4, CD163, CD200R1, CD274, CD276, CLEC7A, CSF1R, CTSA, CTSB, CTSD, EGF, FASLG, FCER2, FN1, IL10, IL1R2, IL1RN, IL4R, IRF4, LYVE1, MARCO, MMP14, MMP19, MMP9, MRC1, MSR1, PDCD1LG2, TGFB1, TGFB2, TGFB3, TNFSF12, TNFSF8, VEGFA, VEGFB, VEGFC, VEGFD, VTCN1, WNT7B
Column: 12916_2026_5142_MOESM6_ESM.docx-0-Gene_Name

Paper: PMC13746546
